Paper: PMC13724262
Gene lists read by software from the paper's tables and supplementary files (Rummagene). Names were converted to human gene symbols, whatever the organism studied; row order is not kept.

Column: v1.xml-Table_2-Analyte
Genes (12): IL6 CXCL10 IL9 CCL5 IL4 CXCL9 IL2 VEGFA CCL2 LIF IL17A CALCA
